Paper: PMC10258790 (part 1 of 5)
Source: Rummagene, which extracts columns of genes from supplementary tables. Genes are given as human symbols even where the study used another organism, and not in the table's order.

Column: 41467_2023_39191_MOESM14_ESM.xlsx-Data_S11-Unnamed_1
Caption: sequence and usage between humans and pigs (Fig. 5e and Supplementary Data 10 and **11**)  Supplementary Data 11
Genes (8): TCF7L2, DEPTOR, SDC3, PPARG, VEGFA, IGFBP5, IL6ST, KLF7

Column: 41467_2023_39191_MOESM17_ESM.xlsx-Data_S14-Unnamed_1
Caption: of 3 enhancers in ULB were not found in the pig genome (Supplementary Data **14**)  Supplementary Data 14
Genes (33): CEACAM3, CEACAM6, CEACAM4, NBPF14, AQP7B, PSG6, CEACAM21, PSG11, NBPF10, NBPF15, CEACAM5, PSG8, NBPF19, NBPF11, CEACAM7, NBPF3, PSG7, PSG5, CEACAM1, PSG9, NBPF26, NBPF20, NBPF1, AQP7, CEACAM8, PSG3, NBPF12, NBPF6, PSG4, PSG1, NBPF4, PSG2, NBPF9

Column: 41467_2023_39191_MOESM17_ESM.xlsx-Data_S14-Unnamed_2
Caption: of 3 enhancers in ULB were not found in the pig genome (Supplementary Data **14**)  Supplementary Data 14
Genes (32): CEACAM21, CEACAM8, AQP7, PSG11, PSG4, NBPF19, NBPF20, NBPF6, NBPF3, PSG2, NBPF9, CEACAM6, PSG8, PSG3, CEACAM3, NBPF26, PSG9, NBPF4, NBPF1, PSG7, CEACAM1, PSG1, CEACAM5, NBPF15, PSG6, NBPF12, CEACAM7, NBPF14, NBPF10, NBPF11, CEACAM4, PSG5

Column: 41467_2023_39191_MOESM8_ESM.xlsx-Co-variable_gene_between_tissue-Unnamed_4
Caption: Functional enrichment analysis3**5**  Supplementary Data 5
Genes (1324): DCN, ZDHHC2, FGF1, PTCHD3, NES, WEE1, DEPTOR, SLC30A2, NTN4, CXCL2, NRG4, SEMA3A, SPOCK2, ADCY5, GPIHBP1, CSKMT, ORAI3, TMEM178B, CALML4, LHFPL2, ABCA3, PSMC1, NR2F2, LRRC8B, CXCR4, SMOC1, FIBIN, SNAI2, TMEM117, FAM13C, CCDC69, PFN2, KANK4, ADAMTSL2, LRRC2, ARHGAP25, KRT7, ARHGDIB, APP, PIEZO2, CITED2, PIH1D1, CLEC3B, COL12A1, HOXB2, RFX2, CCND3, MED24, MMP23B, ADGRL4, ITIH3, ADRA2A, HAND2, KATNBL1, GASK1B, HYAL4, DPY19L3, PMEPA1, GRAMD2B, APOA2, IL15, AFAP1L1, ROR2, MRPL28, ADGRL3, VMO1, EMX2, BPNT2, PRR19, HDAC9, AXIN2, MFSD2A, CARMIL2, REEP1, FMO2, MMP19, CPXM2, CDKL3, ADAMTS8, COQ8A, FGF10, MRGPRF, MMP15, EPB41L5, LGI2, PTAFR, TMOD4, PID1, MS4A2, TRIOBP, ARL4C, LCK, ENPP1, PKNOX2, SLC1A5, TBXAS1, KCNJ2, KCTD5, LPGAT1, RBM38, KITLG, ADRA2B, ZNF385D, SIPA1L2, H2BC5, DACH1, TSNAXIP1, CA11, CD226, TMEM98, COQ9, PTGS2, DHRS3, VCAN, C3orf70, HPSE2, TNIK, NOBOX, TUSC3, IGSF8, MMP16, CBFA2T2, NEBL, ECT2, BMP3, PCDH9, NPRL3, CHIC2, PDE9A, BMAL2, VPS39, TBC1D20, IFITM3, UBE2L6, SLIT2, STAP2, ARAP2, CERK, ZNF25, ABCA5, TRAF3IP3, AGMO, GIMAP8, IL33R, TCF21, COL13A1, FHOD3, METTL21A, FZD8, ETV6, C14orf39, TRIM2, HOXA10, DUSP5, ZNF660, TGM2, HOXC9, MILR1, ST8SIA1, PLK3, OBSL1, SLC16A13, PREX2, AHRR, IL21R, ANXA4, NOS1AP, NEO1, SELP, PTCH2, WSCD2, AGTR1, MCU, SCX, SLC16A12, GM2A, ACKR4, COL6A3, ACO1, THY1, TMEM123, NCR1, AK1, ITGB3, THSD4, EYA4, MLPH, PPARG, PCBD1, CNN2, MFAP2, TNFSF9, ASB16, GAREM1, NCF2, COL21A1, C1orf198, SEMA3D, UST, HOXA2, DIRAS2, JCAD, GDPD5, IL20, CERCAM, DHTKD1, H3C6, PDK4, ARHGAP27, POC1B, PRSS12, RTN4RL1, TGFB3, PHGDH, KCNK2, MMP24, MYOM1, GRHL1, TMEM178A, TLL2, FLT4, GFAP, DRC1, CHRM2, NKX2-3, MOV10, HMCN1, ST3GAL5, DHRS13, LTBR, MRPL39, TLCD5, SCPEP1, CAMK1D, ADAMTSL3, SHOX2, GRIA4, TGFB2, CELSR1, NAPEPLD, FMNL2, SLCO1A2, TMTC1, CD68, KAT2A, ACVR1C, DDX4, NLRC5, CTSB, TMEM266, CXCL14, PDGFRL, FGF2, GCNT2, IRS1, CCNI, MAPK10, ASPH, HOXB6, NPTX1, MYH11, WT1, TBX1, CSPG4, DKK3, GPR68, WSCD1, LIPC, SFR1, NAMPT, KLRC1, MPP7, WNT11, DUSP18, PCED1B, CETN3, AIG1, ITGA6, BMPER, LTBP2, COLGALT2, DCPS, CA9, APOD, NPC1, SSBP3, RPS6KA1, CEP15, PRRX2, COL4A2, SGK1, RASL11A, PAM, KIF26B, ALDH1A3, HDHD5, TMBIM6, TSPAN4, MFSD1, SCD5, PDE5A, PDE10A, SORBS2, TPI1, NTF4, COL22A1, HOXC4, GPX3, ETFRF1, DPT, PI15, ANKRD6, GPR157, HMGCS1, CD28, C9, MYO7B, TMEM120B, PRKG1, CCR2, CHN1, SLC2A13, PRTFDC1, ADGRD1, MCTP2, GFPT2, MTUS2, ENDOU, GSN, TRAF1, ZNF503, GALNT15, SIPA1L1, RCOR2, DNAJC1, CDC14A, RGS7BP, EZR, PLCG2, FUZ, TRHDE, CHSY3, GATA6, PLG, FAM167B, THEM6, PRKCQ, ARG1, GLI1, HTR4, FNDC1, FZD7, BACH2, CEP57L1, SH3RF1, MMP12, RCN3, SMAD9, HOXB4, GIMAP4, TMEM145, PIGC, SYNGR1, S100A14, OIT3, TTC36, COBLL1, AHCYL2, B3GNT7, SH3PXD2B, PGM5, SOX6, PIGV, HBM, FKBP10, ALDH5A1, SEMA3E, UBTD2, TGIF1, ERBB4, OPLAH, XYLT1, CD27, ETV1, FITM2, VOPP1, FAM20A, SORBS1, RASL11B, ENPP3, ZNF579, CCNB1IP1, DAAM2, NT5C3A, AKR1E2, NEIL1, PPP1R15A, PTGIR, MYC, STARD6, MARCHF5, MAP1LC3A, EPOP, KLRK1, RASSF5, DYSF, MST1, OSR1, EDNRB, DES, SLC25A16, IQCK, SMAD3, CACNA1I, TES, PXYLP1, MCAM, LMNB1, GABRA2, TP53INP2, ABCA8, ACTG2, CD9, ABCB6, SERPINB7, CASZ1, C22orf23, COMMD6, WASF3, ANGPTL2, DEPDC7, NFKBIZ, MAP4K3, HOXB5, RIMS1, ARL3, HOXB8, MAP1B, IGF1, ANXA6, IGFBP2, SLC4A11, DTNA, TC2N, COL6A5, LURAP1L, SAT2, GPR183, DENND6B, ICA1L, B3GNT2, INSIG2, B4GALT7, KCTD10, MYLIP, MYO1B, NTN3, TNFSF18, MOB3B, GTF2A1L, LAMC1, FREM2, MTSS2, EN1, TLR10, RNF150, ACVRL1, PRKCB, TRIP13, WDHD1, GPM6A, ST3GAL1, FABP4, KYNU, BDKRB2, LSMEM2, MDFIC, DUOX1, CSF1, SLC1A4, PFKFB4, OSBPL6, SNX20, PLCB4, PLOD2, SIX4, PCP4, MBP, FMO3, RAB33B, CCDC3, SHMT1, DDR2, ECHDC3, DCAF7, CFAP161, CD48, BCAR3, MGLL, PCDHGA6, MARCHF2, PPP1R9A, CCL16, NINL, GDF11, MAP3K9, DUSP10, NKD1, CYP51A1, SFMBT1, SLC35F1, BOC, LSP1, ADRA1B, SORT1, ARHGAP21, KRT8, FLRT2, DSTN, ULBP1, CXADR, DAPK1, SAMHD1, ABHD14A, PCK1, MYCL, ADGRE5, G0S2, ASPA, ACP4, ACOT8, PCOLCE, KIFC2, ADRB1, ACAA1, IDH1, TGFBI, THEMIS2, ETS1, ALDH2, SH3BP4, PHYHIPL, RADIL, LOXL3, PTK7, HOXD3, PLAU, ALPL, GPR35, TSPAN32, CD6, RARRES1, ALS2CL, DPEP2, TAGAP, PLXNA4, ADGRA2, LGALS1, CDNF, NOX5, CDKL1, CACNA2D1, SEMA3G, EEPD1, AJUBA, MATN2, SYNPO2, CD4, CRACR2A, RSPH3, ANO1, PEBP4, CCN1, FHL2, RTN4R, SCRN2, NPTXR, SEPTIN3, CA3, FAM174B, DENND2D, ADD3, CXCL12, TPRG1, BARX1, CDV3, PENK, SPACA1, KYAT3, RERG, COLEC12, ISL2, RGS16, TCN1, MOB1A, CIDEC, IGSF10, CUX1, SFRP4, GOT1, CCSER1, ABCA1, STX11, CTNS, RASSF9, MN1, CDH18, COL16A1, SSC4D, HOXD8, PXDN, CD36, GRB14, D2HGDH, EBF2, LONP2, ERAP1, MCC, FCER1G, KCTD15, SLC44A3, PLSCR4, ZNF555, HOXA3, RETSAT, AGFG1, EVPL, DNMBP, ABHD5, CD82, IL16, RGS6, KLF12, SERPINB11, IRS2, CDH20, B3GNT8, PLBD2, P3H2, FAM114A1, TPM1, BNC1, FGD2, GIPC2, TMEM204, LCLAT1, RXRA, ADAMTS17, MARCHF10, CYBRD1, EPDR1, PDE7B, SPTBN1, CRLF1, UBXN11, ARHGAP28, ALDH1L1, LTBP4, SHISA3, RXRG, SLC40A1, SLIT3, HOXD9, CNTN3, ARHGEF15, CPT2, DGKG, DRC10, EXPH5, TK1, IGDCC4, KCNH3, PAMR1, QPCT, ISM1, NUGGC, APLP1, ZSWIM2, SYT2, SLC25A29, TMEM106A, LDHD, DTX1, LRP4, NXPH3, ETV4, TBX3, ARMC2, ZNF396, RAI1, MAML3, CRYM, SLC35F2, C3orf80, TRPS1, FIGN, PGP, MAMDC2, TNFRSF19, GPX8, CHST15, MAP4K2, AMIGO2, NKX3-2, SULF2, PRR5L, PDCD1, SVEP1, AHCYL1, MAPK15, GJA4, GRID1, TLR5, CD8B, CDC25B, DZIP1L, SMAD7, MEIS2, CENPF, HEPACAM2, CMKLR1, KCNS3, LOXL2, TNPO3, SIPA1, SGK2, ID2, PCSK5, GABRA4, TMEM154, IL17RD, NINJ1, GPR153, SNX9, THBS3, PRICKLE2, CYP26B1, LRRC49, DOCK2, BICDL1, WIPI1, PINK1, WNT9A, SH3YL1, GALR1, CDCP1, RHPN1, FGF9, HES1, MEIS1, ERBB3, CLGN, C7, GLI2, TRERF1, ERAP2, HAPLN3, ELOVL4, TMEM143, DDAH1, YPEL1, C1QBP, SETD7, ACKR3, NIT1, MRC1, OPTN, ITGBL1, ADAMTS2, PPP5C, S1PR3, CRABP1, DMWD, FAH, PLPP1, LPL, ACBD4, TRAF5, AZIN2, ADIPOQ, TALDO1, MPZL2, UNC93A, LRRC17, ITGB1, ITPR3, PLA1A, ELOVL5, GAS6, GNAZ, SLC35F5, ACOT4, ASXL3, VGLL4, RPS6KL1, POSTN, YES1, CYP1B1, ATF3, ZCCHC2, LTBP1, THBS2, ITGA4, HSPA14, CAVIN2, CADM2, SLC16A9, CD180, ALB, RSPO3, ALDH1A2, SCML4, LRIG1, IKBIP, GLT8D2, TKT, RBPMS2, MREG, NEIL2, ITPRIP, SLC48A1, FAM131B, LMCD1, MTNR1A, GFOD1, GYS2, S100A4, LPAR2, ILDR2, ITGAM, PLEKHH3, DAB2, FOXF1, TSPAN5, EVL, TRAP1, TESMIN, HES2, CEP112, ZFPM1, ADAM33, CAMKK2, LRCH4, RHOH, H2AC6, WNT16, DDX25, ATP1B1, S100A2, ADGRF5, MGST2, ARVCF, GFRA1, TLN2, EHBP1L1, GRK3, TMSB10, SLC6A2, PRICKLE1, PAPPA2, MCTP1, LPIN1, SLC6A4, NUDT7, NEK10, PCYOX1, MFRP, CLVS1, PDCD1LG2, PTPRK, HOXA1, MET, IL34, HOXB7, DAPK2, GCG, CEBPA, CALHM6, IGF1R, KIAA1614, LAMC3, ADAMTS9, ADAMTS5, SPHK1, FAM124A, PLEKHA7, GNB4, RAB15, RHCE, TMEM176A, FAP, H2AC25, MARVELD2, PCP4L1, CAMK1G, EPB41L4B, COL23A1, SLC25A3, ORC6, PLCB1, KCTD12, RGS4, NTF3, ENPP2, KERA, KCNQ5, P4HA1, APCDD1, NPFF, MEOX2, GPR27, GFPT1, EMP3, ASPN, CCN3, LRP11, GBA3, IL23R, CHRD, CORO6, CAMK2G, PTGS1, MYMK, RAB27A, KCNE4, RGS11, DLL4, EFS, REEP5, PI16, C1QTNF1, HIBADH, ARHGAP15, CCNYL1, CCM2L, ROBO3, PIK3CG, PROCR, SLC8A1, CNPY3, RAC3, AMBP, PLCE1, VMP1, ADAMTS12, CD5, CSTPP1, DNAH10, HBEGF, MFAP5, PVRIG, LMOD1, KLRD1, TSPAN12, SLC16A3, MASP1, RAP2B, HCK, ATRNL1, GCNT1, ARHGEF28, MTCL1, REEP3, DSG2, LMNA, FBLN7, RNF157, LOX, SHTN1, RAC2, SPOCK1, CRISPLD2, CD200, DOCK5, TEX264, TSPAN15, UGDH, PIK3AP1, PBX1, KLHDC8B, FRMD6, PDLIM1, SYK, SLC43A3, DNAAF11, UAP1, CSDC2, YARS1, FBLN1, CACNA1H, LIX1, SMPDL3A, OLR1, HYCC1, LSR, LDAF1, TPM2, PDGFB, FAM162A, KLF4, C1orf216, APAF1, CREB5, FERMT3, LDB3, GUCD1, ANKRD29, ADRA1A, METRNL, GORAB, SLC25A20, CXCR6, STC1, CPXM1, TLCD2, STEAP1, EDN1, DPF1, BAMBI, GJC1, IL18, CPNE8, NANOG, MYOCD, GSC, IRF4, UNC5B, PDGFD, CYP7B1, CRB2, NR4A2, CXCL9, HOXD4, S100A6, DNAJC12, HEMK2, PHLDA2, LRRN3, ATL1, SUSD3, HINT3, KCNK4, GRAP, KCNN3, NUAK1, CLDN11, FGF18, RCAN1, SUCNR1, EHF, SRL, MATCAP1, NDRG1, ELMOD3, SESN3, EHBP1, CTDSPL, NID2, METTL24, ANO3, ARSJ, DEF8, NET1, SLPI, ITM2C, SYNC, STMN3, KCNMA1, OTULIN, GBE1, HIF3A, ZDHHC14, FBXO32, OSGIN1, CCL26, CTHRC1, AGPAT3, EGR3, TDG, MYO1G, NEDD4L, SPNS3, SASH1, FAM117A, PTX3, PPL, OMD, KCNK13, RNF17, PTGER2, FNIP1, MST1R, CLEC7A, OPRL1, ST6GAL2, COL1A1, TUFT1, WNT5B, PRXL2A, NXPH2, CDO1, TBX18, ENTPD1, ZNF365, PANK1, DOK2, AMOTL1, SAMD5, FST, GADD45G, ANPEP, NDRG4, SLC38A4, VIPR2, BICC1, RHOD, KCP, SULT1B1, HOXA5, HTRA3, CCL21, HMGCL, CEP85L, AHR, P4HA3, ADORA2B, PMPCB, SKAP2, PEX3, ITIH1, GUCA1B, DUSP16, MERTK, COL6A6, SLC6A20, ZBTB7C, SELENBP1, GASK1A, APOLD1, SERTAD4, PLD1, IGFBP5, TMEM50B, ZFHX3, ZDHHC22, POPDC2, CDON, FZD3, CA12, XCR1, SPON1, TMEM192, SEMA4A, DEPDC1B, TOMM34, SDR39U1, ZNRD2, TSPOAP1, NRAP, YIPF1, ITPRIPL1, DPH5, ADCY7, NFATC1, NMRK1, SMARCD3, CRYZL1, SUSD4, TDRD12, FDPS, MARCHF3, LRRC4, ADAM19, MMP2, PGR, RASGRF2, RET, EGR2, ABI3BP, CROCC2, GOLGA5, CCL8, CD247, CCL2, SLC25A33, DMTN, RAMP1, ESRP2, NUDCD2, OR6N2, PTPRF, RAB23, EMP2, CCR7, MTSS1, PCDHGB1, DDIT4, PLEKHA2, NID1, SIX2, IFNAR1, FN1, DPYSL3, GPAM, BMP5, EGLN3, SPART, MYO1C, CRAT, TFPI2, SC5D, FSTL1, CGNL1, ID1, MPZL3, STC2, VIT, NREP, SLC43A2, ADGRE3, MPZ, FGL1, KLF11, PTGFR, ST6GAL1, PROM1, NMI, ZFPM2, ALDH3A1, HSD11B1, MGP, NFIL3, LGALS3BP, C9orf152, FAM13A, MTUS1, ANXA1, MAP4K4, RAB4A, ANKRD55, ADGRF4, OSCP1, SHARPIN, SAPCD1, KCNB1, ITGA1, ZFHX4, RSAD2, CYP2S1, SOCS3, EPHA7, THEMIS, ADAMTS16, CAND2, ECM1, CCDC112, SYTL1, LHFPL6, KBTBD11, SLIT1, RASSF6, TEK, EFHB, AGPAT1, SDCBP2, BCO2, CCDC80, ALDH1A1, CX3CR1, BAG3, FKBP9, CD40, COL1A2, UQCC5, RUBCNL, SCN2B, TMEM150C, PTPRC, TRIB3, B4GALNT1, GNMT, NRXN1, ETV5, FLNC, SLC24A3, NCEH1, DISP1, MATN4, TM4SF1, GHR, KIFC3, NCAM1, SLITRK6, SLC7A10, ETNPPL, DENND2C, CCDC136, BHLHE40, NT5DC2, LRRC75B, SLCO2B1, MAN1A1, GJA1, MICU3, FBP2, PDLIM3, ADAMTS1, PRRX1, FSCN2, PRKAR2B, RGMA, KCTD16, PLS1, MYOC, EEF1G, PLK2, FBLN2, RAB31, LIMCH1, MYL4, COL18A1, CLDN10, ZNF438, GABRG1

Column: 41467_2023_39191_MOESM8_ESM.xlsx-Co-variable_gene_between_groups-Unnamed_4
Caption: Functional enrichment analysis3**5**  Supplementary Data 5
Genes (582): SUCLG2, CORO2B, RETSAT, LSP1, GPIHBP1, DHRS7, PTCHD3, IGF1R, TEF, PTPRJ, PLPPR3, SASS6, AGPAT1, RPS6, LURAP1L, SMARCD3, KLHDC9, RND2, PLCD1, RPH3AL, MLPH, KLF9, B3GALT2, PPA2, PDE3B, GARIN1A, PARVA, ZNRF2, GGCX, IL2RA, EPHB2, LMNTD1, EEF1AKMT4, SLC6A6, NMRK1, ATP5MC1, TEX9, PAPPA2, DEPDC7, THOC7, SORBS3, GSDMD, NICN1, CD300C, FAM117A, INSL6, MFRP, PCYT2, SLC5A6, SPI1, ZDHHC14, CMAS, PDCD6, HOXA3, CHODL, SOD2, EBF4, FLRT2, EPHX1, MMP15, ADRA1B, C4orf17, LYL1, RPS15A, ACVR1C, FCER1G, IKBKE, ALDH1L1, IGSF10, CSPG4, RMP64, ERBB4, IRAK2, SOCS3, PTX3, MOG, LIMCH1, BCL7A, ARPC3, IKZF1, PHLDA1, KLF12, SORBS1, TIGD3, RPS6KA1, FSIP1, MEIS1, EGR1, SORCS1, ZYX, ALDH6A1, ZHX2, GAS6, COL1A1, PIK3IP1, UQCC5, KANSL1L, SF3A1, GALNS, BAG1, PYCARD, LONP2, PLEKHH2, RCN3, PLCB4, RANBP3L, HSD11B1, ALDH3A1, STYK1, SIPA1, TNFRSF1A, PLLP, CARF, WSCD2, GPR153, ID2, NXPH2, SNX25, PRKAR1B, SLC35E4, TSPAN32, MGP, APOA2, PLCG2, GRK3, GPSM3, USP53, ATP5IF1, ARMC2, POU2AF3, C1orf21, RAB15, PRSS23, CALHM6, CFAP126, PGM2, MTR, CHST2, KCNK13, ADAMTS1, PCBD1, NPM3, GADD45G, CD164, TP53I3, HHLA2, TP53INP2, TBX1, ACSS2, STC2, PTGIR, EMP3, ADGRE3, TYRO3, PLS1, PRMT7, HTR4, THPO, PIP4K2C, LAT2, COX17, BICC1, AS3MT, KIAA1549, IER3, DCDC2, BMAL2, GFRA1, CDK18, PCDHA13, ADAMTS16, LYRM1, PAG1, SLAMF9, LPL, SRL, MCC, CNTFR, SLC25A17, MPP7, LCP1, FGF18, MMP12, PMPCB, OMD, ADRA2A, FAM110A, ARRB1, SLC35F2, CCDC28A, B4GALNT1, HIF3A, HTRA3, MYH11, ADRB1, SPRY1, MAP4K4, HCK, PENK, GNB5, RGCC, RGMA, PKNOX2, KCTD12, PLG, DUSP4, MARCHF5, PPM1J, COQ7, ATG14, PCSK6, ID1, SERPINB8, CTSH, IGFBP2, ENPP3, SLC25A35, SNRPG, RBM38, SPINK5, SPSB2, PRKAR2B, MARCKS, SMPDL3B, IL33R, ADGRA2, TUBA4A, MDK, KCNH3, CASP1, TGFBR3, ADAMTS9, PREX1, CCR1, COL6A3, EYA4, FIBIN, ABCC1, ADGRG7, OS9, GNA14, SRSF12, NRXN1, GASK1A, FLNB, TNFSF18, UNC5B, RCL1, LRCH1, PM20D2, H4C8, TRAM2, SYNGR1, IGFALS, NT5DC2, SH2B2, PGPEP1, LIN7A, SLC35B2, COQ10A, LDAF1, CRISPLD2, IQCK, MSR1, HINT1, PMP2, HBM, GCK, LIMS2, TGFBI, CCNI, ADAMTS2, PARD3, ACTB, MAN2A2, SDR39U1, AHCYL2, CD27, CIB2, LRRC58, ITPKC, EPHA2, ST3GAL1, SLC2A12, PDCD1LG2, PANK1, COL21A1, GJA1, CD180, HTR2B, ETS1, DIPK1A, IRF8, ZNF555, OSMR, C1QL3, PLA1A, DDX4, PRDX3, TMEM176A, CABLES1, P2RY14, ZNF521, LRRC49, BCL9, DAPK1, PTAFR, KLRD1, PCK1, HVCN1, H2AC11, STX5, ARL4C, COQ9, ADRA2B, POP5, CASP7, KCP, C9, SLC4A4, ITGAM, SLC5A3, SLC29A1, MDFIC, CREBBP, IRF7, FOXJ2, CYP1A1, ERBB3, PDCD5, EGR3, PLCB2, APLP1, SLC40A1, TYW5, VIT, NPR3, MTHFD2L, DDIAS, RARRES1, LRRC10B, NME1, MYCL, GPX8, RASSF5, RAD9B, PCDH18, GDF11, CCDC68, SLC30A2, GIPC2, HEATR4, HK1, LRCH4, ACSF3, KCTD13, FMO3, GPR87, FABP9, TRAP1, PHYHIPL, CCN1, RPA3, MAPK11, MAGEF1, SIX1, PEBP4, HCAR1, KCNS3, PLEKHA2, ANGPT4, TP53, DPEP2, SC5D, NKX2-3, PRKCB, LRP4, HAO1, GYS2, TFPI, HILPDA, COL4A4, PPP1R14A, HPS5, FAH, SPINT2, ACVRL1, DOK2, SHARPIN, PRDM1, GPR160, IL27RA, FGF10, DUSP5, ZSWIM2, FLNC, NPTXR, PLEKHA7, CD28, CHSY3, TBC1D2, B4GALT3, DTNA, FAM227B, ARHGAP45, ZNF554, PDLIM3, DEFB134, UQCRQ, MRS2, GM2A, MYL11, VOPP1, GATA6, TMEM160, MST1, CROCC2, LIF, PRRC2B, CTSZ, NDRG1, ADO, POPDC2, ABHD1, HMMR, MAPK7, WNT16, NEK10, CASC3, MED15, YPEL1, COL13A1, NUP188, ZNF438, MAP4K1, CSRNP1, CLCA4, LYNX1, ZNF703, SCARF2, TRAF3IP3, ACKR1, SMOC1, TPM2, CTHRC1, WNT6, SIGLEC1, IER5L, DBP, IL1R2, MFSD6, DES, AMBP, C5AR1, C6orf136, ALB, CCR7, IKZF4, GPCPD1, FAM167B, APCDD1, FHOD3, RIPOR2, RBPMS2, EGR2, NREP, BDKRB2, MFAP5, SLC16A9, CIZ1, HPGD, CXCL2, LFNG, PAMR1, CPEB2, FBXL14, BAMBI, SELENBP1, SYBU, ANKRD6, PI15, CSDC2, SFMBT2, PDE9A, NR4A2, KCTD11, SASH1, C1QB, SLC24A1, NRG4, CD68, ZDHHC2, KLRK1, ADAMTS13, NDRG4, KCNK4, HAPLN3, HYAL3, GALM, MCTP2, PRR19, OSBPL3, RNF144B, PCDH9, PTK7, TC2N, MERTK, CD300LB, CECR2, H2BC5, PIK3CG, ABCA8, ARRDC3, MRPL37, UQCR10, EGFR, ESRP2, TRIM63, G0S2, LDHD, SYNC, EXPH5, LGALS3BP, H1-4, SPR, KCNK2, APOD, FST, CORO2A, BATF2, PIEZO1, LRIG3, L2HGDH, SLC36A2, CLEC7A, CHAC1, UBASH3B, NUDT7, CXCL8, SMPDL3A, PCDHGB5, EPHX2, GFPT1, FGF2, CCL23, FAR2, IL1A, ZBTB7C, CAT, FLRT3, TTYH2, KLF2, LIX1, PTGER3, RNF157, CDO1, FJX1, GARIN1B, IRS1, FSCN1, RASL11A, ABCA5, ZNF710, LRRTM4, CD163, FAM20A, PLGRKT, RPSA, TNFSF8, ARSJ, HBEGF, TNXB, HSBP1L1, TMEM123, MN1, ZFHX4, MNDA, ADAMTSL3, ANKRD29, TMEM98, RGS4, C9orf152

Column: 41467_2023_39191_MOESM8_ESM.xlsx-Functions_of_typical_genes-Unnamed_2
Caption: Functional enrichment analysis3**5**  Supplementary Data 5
Genes (20): GRK3, SUCNR1, CCR2, COL6A3, MCU, IL18, TCF21, GCG, CD28, ENPP1, CMKLR1, SNAI2, DOCK2, LMNA, IGFBP5, CXCR4, GPAM, NPFF, SFRP4, AQP7

Column: 41467_2023_39191_MOESM10_ESM.xlsx-state21-cat_low-Unnamed_5
Caption: using the Phylo-HMGP model43 (Fig. 4d and Supplementary Fig. 34b, c and Supplementary Data **7**)  Supplementary Data 7
Genes (141): GDPD3, KIFC1, GLS, ATP2A3, ZBTB37, RGL2, FHIT, MYBBP1A, RELN, CCNI, SNCAIP, ZDHHC21, ARL15, TGM7, OLFML1, TLE4, HLA-DMB, LOXL4, GRM3, C1QL2, TUBB, SLC45A3, PDE4D, SLAMF9, TGM5, KIF21A, CACNB1, MRPS10, MPDU1, CASQ2, SLC4A11, ITPR3, ABCD2, ITGA2B, DGKZ, NTNG1, TAGLN2, RHOJ, DENND2C, HSD11B1, PPFIBP2, STK17B, HIPK1, MMP24OS, NEUROD2, HCK, PRR13, PTER, STAC2, CNTN3, PTPN3, OGA, ZBTB9, ARID5B, SLC10A4, GAS7, PRKAR1A, NRAS, STC1, LAMB3, MAPK3, RARA, NAP1L5, MDC1, BCL2L15, PGAP3, TM9SF4, UQCC2, PEX5L, LAMA4, SLC41A1, SOX15, CD74, BEND7, COL24A1, COX7C, RAB29, SAT2, GJD3, CDC6, SLC22A15, CDH12, OLFML3, IGSF9, CA10, BRINP2, WDR1, DCC, ERBB2, ASTN1, SETD6, G0S2, FSHR, HLA-DOB, DNM3, TSPAN2, SPAG17, CFAP45, UNC5D, TSHB, FLI1, CER1, SACM1L, SACK1C, VPS41, NTM, VSIG8, RSPO2, CAPRIN1, NPY, PTCHD4, PALS2, IP6K3, LRRC53, SHISA3, DOK6, C6orf132, ANXA6, PTPN22, CADPS, PCBP2, CHD7, ZAR1, TAP1, C1QL3, CADM2, AMPD1, MYLK2, SPNS2, PAPPA2, NAT10, TRPM3, RPL19, COL11A2, B3GALT1, PPP1R1B, CADM1, STARD3, TPRG1, MYH2, SMTNL2

Column: 41467_2023_39191_MOESM10_ESM.xlsx-state21-cat_low-Unnamed_6
Caption: using the Phylo-HMGP model43 (Fig. 4d and Supplementary Fig. 34b, c and Supplementary Data **7**)  Supplementary Data 7
Genes (140): GJD3, ARL15, DNM3, ARID5B, SLC22A15, PTCHD4, ASTN1, CADM2, KIF21A, CA10, SHISA3, CD74, NAT10, CER1, CHD7, PPP1R1B, TGM7, SETD6, CADPS, C6orf132, MYLK2, ANXA6, ATP2A3, CAPRIN1, UQCC2, KIFC1, FLI1, NEUROD2, PTPN22, DGKZ, GLS, FHIT, PCBP2, SLC10A4, BEND7, PTER, RHOJ, G0S2, TM9SF4, PGAP3, CACNB1, NRAS, NPY, RPL19, CADM1, NAP1L5, ZAR1, VPS41, ABCD2, COL11A2, ZBTB9, MYBBP1A, WDR1, HSD11B1, TUBB, HCK, SACK1C, PPFIBP2, PRR13, TPRG1, STC1, TSHB, PEX5L, MMP24OS, RELN, PRKAR1A, MPDU1, ITPR3, CFAP45, OLFML1, SNCAIP, SLC45A3, ERBB2, STARD3, LOXL4, PDE4D, RSPO2, VSIG8, DOK6, COL24A1, NTNG1, RARA, BCL2L15, SLC4A11, TAP1, OLFML3, STAC2, TAGLN2, CNTN3, LAMB3, UNC5D, CDC6, OGA, SMTNL2, GAS7, TRPM3, STK17B, SPAG17, C1QL3, B3GALT1, MYH2, DENND2C, IP6K3, SLC41A1, ITGA2B, SOX15, DCC, SPNS2, PTPN3, IGSF9, NTM, SLAMF9, HLA-DMB, MAPK3, RAB29, ZDHHC21, CCNI, CDH12, BRINP2, CASQ2, COX7C, SACM1L, LAMA4, HIPK1, AMPD1, C1QL2, TGM5, HLA-DOB, TSPAN2, GDPD3, SAT2, MDC1, ZBTB37, TLE4, MRPS10, FSHR, GRM3, PAPPA2, LRRC53, RGL2

Column: 41467_2023_39191_MOESM10_ESM.xlsx-state21-cat_low-Unnamed_14
Caption: using the Phylo-HMGP model43 (Fig. 4d and Supplementary Fig. 34b, c and Supplementary Data **7**)  Supplementary Data 7
Genes (133): ZBTB37, PAPPA2, PPP1R1B, PSMB8, CER1, DGKZ, SETD6, FCER1A, NAP1L5, TGM5, CFAP45, NRCAM, SPAG17, IP6K3, FLI1, NLGN1, OGA, BCL2L15, C1QL3, IGSF9, HLA-DMA, MMP24, SNCAIP, PTER, WDR1, KIF21A, RGL2, RAB29, CAPRIN1, LAMB3, VSIG8, EIF6, B3GALT1, SACK1C, SMTNL2, UNC5D, DNM3, SLC10A4, ERBB2, NTNG1, HIPK1, CKAP5, MRPS10, PPFIBP2, MYBBP1A, COL24A1, CDC6, HLA-DOB, NPY, SHBG, SYT16, NRAS, GRB7, SLC22A15, TUBB, STARD3, MAP3K12, SPNS2, CADM2, GJD3, CACNB1, ATP2A3, FSHR, HCK, TRPM3, GLS, SLC4A11, STC1, FXR2, WNT2B, ZDHHC21, NPM3, BRINP2, SLC45A3, TM9SF4, ZBTB9, PCBP2, ASTN1, NUCKS1, MAPK3, RHOJ, ARL15, PTPN22, KIFC1, RND2, ITGA2B, NDRG4, HSD11B1, COL11A2, TAPBP, RARA, G0S2, RSPO2, MIEN1, DOK6, SLC41A1, SHISA3, MYLK2, PLAGL2, ABCD2, LOXL4, GAS7, STAC2, NAT10, CA10, ARID5B, BEND7, ITPR3, STK17B, UQCC2, CAMK1G, CHRM4, SACM1L, CADM1, AMPD1, PRKAR1A, GDPD3, CTTNBP2NL, TGM7, KIF3B, CNTN3, TLE4, VPS41, BRD2, TAGLN2, PEX5L, PGAP3, CD74, NRM, CASQ2, DPYSL2, LAMA4, TSPAN2

Column: 41467_2023_39191_MOESM10_ESM.xlsx-state21-cat_low-Unnamed_18
Caption: using the Phylo-HMGP model43 (Fig. 4d and Supplementary Fig. 34b, c and Supplementary Data **7**)  Supplementary Data 7
Genes (131): DOK6, COL11A2, STEAP3, ITPR3, BRD2, STAC2, PFDN6, FLI1, SYNGAP1, PTCHD4, FCER1A, LOXL4, ERBB2, SLC41A1, ARID5B, SPNS2, CHD7, PRR13, CA10, SACK1C, CDH18, FSHR, MYBBP1A, AMPD1, CFAP45, SHISA3, SETD6, SLC45A3, GDPD3, PPFIBP2, PEX5L, CCNI, ASTN1, G0S2, HSD11B1, UNC5D, MDC1, TUBB, TPRG1, FXR2, MAP3K12, SNCAIP, SLC35F1, PRKAR1A, PGAP3, TSHB, ZBTB22, PCBP2, GRM3, TENM2, ANXA6, MAPK3, SCRT2, LAMB3, SMTNL2, B3GALT1, TSPAN2, COX7C, CADM2, MYLK2, NLGN1, CNTN3, NTM, DNM3, IP6K3, KIF21A, NAT10, SLC22A15, SLAMF9, ZDHHC21, TLE4, MRPS10, ATP2A3, VPS41, NTNG1, NPM3, SLC4A11, CADM1, OGA, HLA-DOB, NEUROD2, LAMA4, ARL15, ZAR1, RSPO2, GDF5, SLC10A4, C1QL2, ABCD2, FGF8, CAPRIN1, RAB29, STC1, SYT16, TGM5, WDR1, STK17B, DAXX, PTER, DGKZ, GAS7, RELN, ZBTB37, PAPPA2, NRAS, CDC6, MPDU1, CER1, TGM7, TRPM3, RARA, GLS, RHOJ, C1QL3, TEKT1, TM9SF4, VSIG8, SACM1L, IGSF9, WNT2B, C6orf132, SAT2, HCK, PTPN22, CUTA, BRINP2, RND2, CACNB1, CASQ2, NPY, DENND2C

Column: 41467_2023_39191_MOESM10_ESM.xlsx-state21-cat_low-Unnamed_26
Caption: using the Phylo-HMGP model43 (Fig. 4d and Supplementary Fig. 34b, c and Supplementary Data **7**)  Supplementary Data 7
Genes (129): PAPPA2, STARD3, ARID5B, DOK6, NAP1L5, BCL2L15, NAT10, CER1, COL11A2, RELN, HECA, RARA, C1QL2, GLS, NTM, ASTN1, MDC1, CACNB1, TSHB, ZBTB9, HCK, VSIG8, CADPS, FLI1, OLFML3, OGA, COL24A1, STEAP3, HSD11B1, SMTNL2, PTPN22, ARL15, CHRM4, UQCC2, RPL19, DGKZ, G0S2, RSPO2, CCNI, BEND7, CAPRIN1, TGM7, TM9SF4, KIFC1, CIMIP3, SAT2, VPS41, ITGA2B, NEUROD2, FCER1A, PGAP3, SPAG17, SACM1L, CADM2, CDC6, SYT16, NLGN1, MMP24, ANXA6, NTNG1, NHLH2, IP6K3, SNCAIP, SLC41A1, UNC5D, LAMA4, CTTNBP2NL, ZDHHC21, HIPK1, FXR2, BRINP2, CADM1, SACK1C, B3GALT1, TRPM3, SETD6, FSHR, MYBBP1A, PTCHD4, NRAS, RGL2, SH3GL2, TSPAN2, NPY, NRCAM, KIF21A, IGSF9, PTPRA, SLC4A11, PRKAR1A, FGF8, PRR13, PTER, STC1, CNTN3, RHOJ, CD74, WNT2B, CKAP5, MYLK2, LAMB3, MARCHF6, C1QL3, EIF6, CDH18, GDPD3, WDR1, TGM5, RAB29, TAGLN2, PPP1R1B, GDF5, TLE4, MAPK3, NUCKS1, MSRB3, STK17B, CA10, PEX5L, PPFIBP2, MYH2, LOXL4, ERBB2, ZBTB37, ATP2A3, AMPD1, SHBG, STAC2, CASQ2

Column: 41467_2023_39191_MOESM10_ESM.xlsx-state21-cat_low-Unnamed_30
Caption: using the Phylo-HMGP model43 (Fig. 4d and Supplementary Fig. 34b, c and Supplementary Data **7**)  Supplementary Data 7
Genes (138): FSHR, NRAS, GLS, B3GALT1, LAMB3, AMPD1, HCK, GJD3, RHOJ, TSPAN2, NUCKS1, STEAP3, DOK6, CFAP45, TLE4, ABCD2, ASTN1, IL1RAP, BRINP2, PPP1R1B, GRB7, STARD3, CER1, PTCHD4, SACK1C, NLGN1, GDPD3, ERBB2, MYBBP1A, ITPR3, CTTNBP2NL, VPS41, COL24A1, FGF8, CADM1, TARBP2, NEUROD2, SACM1L, DCC, LRRC53, TPRG1, IP6K3, C1QL3, RARA, SETD6, STAC2, OLFML1, NAT10, CHD7, COL11A2, DGKZ, FXR2, WNT2B, STK17B, CADM2, OLFML3, MIEN1, HIPK1, CKAP5, NAP1L5, STC1, ITGA2B, ZAR1, GRM3, IGSF9, SHBG, NTNG1, TRPM3, DNM3, RSPO2, MAPK3, TM9SF4, PTPN22, SLC4A11, MDC1, UQCC2, CCNI, TSHB, VSIG8, KIF21A, NPM3, WDR1, CIMIP3, GAS7, CAMK1G, ARID5B, TAGLN2, PEX5L, NPY, UBE2E3, SAT2, SLC10A4, CNTN3, SLC45A3, MYLK2, TGM7, EIF6, G0S2, MRPS10, TUBB, SMTNL2, HSD11B1, NRCAM, SCRT2, TGM5, PGAP3, PAPPA2, BEND7, PRKAR1A, SNCAIP, SLC22A15, ANXA6, CAPRIN1, SLC41A1, ZBTB9, SYT16, LAMA4, NTM, RELN, LOXL4, ZBTB37, ATP2A3, PTER, CA10, ZDHHC21, MAP3K12, SHISA3, RAB29, CADPS, CASQ2, SYNGAP1, FCER1A, CDC6, OGA, BCL2L15, FLI1, UNC5D, KIFC1

Column: 41467_2023_39191_MOESM10_ESM.xlsx-state22-mouse_low-Unnamed_5; 41467_2023_39191_MOESM10_ESM.xlsx-state22-mouse_low-Unnamed_6
Caption: using the Phylo-HMGP model43 (Fig. 4d and Supplementary Fig. 34b, c and Supplementary Data **7**)  Supplementary Data 7
Genes (90): SMAD4, PTMA, DUSP3, DSC1, KIAA0040, CACNA1S, KIZ, ASCL5, CRACD, POU2F3, OAF, KRTCAP3, SOX9, RPL4, CFAP97D1, SH3RF3, FAM216B, MKX, SEMA6A, FMNL1, LRATD2, MOXD1, ARK2C, AQP1, CCDC88A, MDGA2, GDNF, NOG, PRKCB, DSC2, NRBP1, JAG1, GAN, CAVIN2, LCTL, OMG, AATF, PALS1, ITPKA, SLC7A11, IGDCC4, KLHL14, COX7B2, MYBL1, CDH7, ALX4, PPARGC1A, SCMH1, COL3A1, SLIT1, CLGN, IRS1, HEXIM2, FRRS1L, PAWR, LTK, VXN, INSL5, SPX, LHX1, SOST, CC2D1B, TENM2, HEXIM1, SPATA32, KIF21B, GNAI2, CDH2, MRPL33, ANGPT1, SGCD, KCNA4, SLC38A3, MAP3K14, EID3, TNFSF11, ELMOD2, EVI2A, UCP1, ERCC3, RAP2B, IFT172, KCNJ2, PCSK1, GNAT1, TENM3, RCSD1, CHST9, LRGUK, GPNMB

Column: 41467_2023_39191_MOESM10_ESM.xlsx-state22-mouse_low-Unnamed_14
Caption: using the Phylo-HMGP model43 (Fig. 4d and Supplementary Fig. 34b, c and Supplementary Data **7**)  Supplementary Data 7
Genes (82): KCNA4, INSL5, FRRS1L, SEMA6A, NRBP1, SLIT1, CACNA1S, KCNJ2, GDNF, EVI2B, RAP2B, ALK, GNAI2, LCTL, GABRA4, HEXIM2, PRKCB, GABRA6, CFAP97D1, LYPD6B, DCC, MRPL33, GPNMB, LRATD2, KCNJ16, ERCC3, POU2F3, DSC2, SOX9, RMP64, CALCRL, LTK, SLC38A3, JAG1, MYBL1, ITPKA, ACSS3, RCSD1, PDZRN4, NCAPG, PALS1, GABRB2, PPARGC1A, CDH7, KIF21B, SOST, ELMOD2, AATF, MDGA2, MKX, UCP1, OMG, IRS1, TENM2, KRTCAP3, DSC1, PAWR, TMEM9, OAF, NOG, RTF1, EXPH5, SLC7A11, PCSK1, KIZ, ARK2C, LIN7A, ALX4, IGDCC4, ANGPT1, CAVIN2, LHX1, CC2D1B, DKK2, CHST9, IFT172, MOXD1, GAN, COL3A1, TNFSF11, PLPPR1, VXN

Column: 41467_2023_39191_MOESM10_ESM.xlsx-state22-mouse_low-Unnamed_18
Caption: using the Phylo-HMGP model43 (Fig. 4d and Supplementary Fig. 34b, c and Supplementary Data **7**)  Supplementary Data 7
Genes (84): NRBP1, IGDCC4, MYBL1, MOXD1, GABRA6, NOG, DSC2, CHST9, MDGA2, VXN, OMG, PAWR, DKK2, IRS1, GAN, CFAP97D1, AATF, FAM216B, CC2D1B, GPNMB, LHX1, HEXIM1, ARK2C, KCNA4, PCSK1, RAP2B, KIF21B, SOST, ADGRL3, JAG1, GABRB2, FMNL1, ERBB4, CLGN, DCAKD, LCTL, KCNJ2, ALX4, TNFSF11, TENM3, SLC7A11, ATP10B, FRRS1L, DUSP3, SLIT1, GNAI2, KIZ, SH3RF3, MRPL33, ANGPT1, OAF, FNDC4, SEMA6A, DCC, GABRA4, POU2F3, CDH7, SCMH1, SOX9, LRATD2, KLHL14, LIN7A, MKX, HEXIM2, RCSD1, GDNF, GABRB1, CDH12, GNAT1, PRKCB, COL3A1, ERCC3, MAP3K14, KRTCAP3, SPX, PPARGC1A, SLC38A3, PALS1, CCDC88A, RTF1, DSC1, CAVIN2, CDH2, EVI2B

Column: 41467_2023_39191_MOESM10_ESM.xlsx-state22-mouse_low-Unnamed_26
Caption: using the Phylo-HMGP model43 (Fig. 4d and Supplementary Fig. 34b, c and Supplementary Data **7**)  Supplementary Data 7
Genes (85): GABRA4, TENM2, TENM3, CLGN, PTMA, ANGPT1, GABRB1, DUSP3, IFT172, SLIT1, MYBL1, RTF1, ACBD4, GDNF, CACNA1S, CCDC88A, CC2D1B, GPNMB, CFAP97D1, SLC38A3, LHX1, LIN7A, GNAT1, NRBP1, KRTCAP3, MAP3K14, PCDH15, FMNL1, SH3RF3, DPP4, KCNJ2, DSC1, COL3A1, CDH12, RAP2B, CDH7, ELMOD2, PRKCB, PLCD3, KIAA0040, OAF, GABRB2, LRGUK, DKK2, KIZ, SPX, ITPKA, PALS1, MOXD1, LCTL, ALX4, GABRA6, AATF, JAG1, TNFSF11, GNAI2, ME2, PDZRN4, DCC, AQP1, KLHL14, CDH2, POU2F3, NXPH1, SOST, NCAPG, KIF21B, EVI2B, RPH3A, HEXIM1, ARK2C, KCNA4, MRPL33, MDGA2, HEXIM2, ERCC3, CHST9, SLC7A11, PCSK1, MAGI2, ACSS3, OMG, IGDCC4, VXN, SGCD

Column: 41467_2023_39191_MOESM10_ESM.xlsx-state22-mouse_low-Unnamed_30
Caption: using the Phylo-HMGP model43 (Fig. 4d and Supplementary Fig. 34b, c and Supplementary Data **7**)  Supplementary Data 7
Genes (86): FNDC4, IMMP1L, ELMOD2, LIN7A, KLHL14, KCNA4, ATP10B, OMG, NOG, SH3RF3, TMEM9, NCAPG, LHX1, SOST, VXN, SLIT1, HEXIM2, CC2D1B, ME2, GABRB2, CHST9, LRGUK, MKX, RCSD1, IGDCC4, AATF, MYBL1, TNFSF11, GDNF, RTF1, KCNJ16, FRRS1L, SLC7A11, POU2F3, KRTCAP3, MDGA2, LRATD2, LCTL, CDH2, CDH7, ALX4, KCNJ2, COL3A1, SLC38A3, DST, PRKCB, PCSK1, GNAI2, IFT172, ITPKA, HEXIM1, PLPPR1, PALS1, CDH12, DSC2, KIZ, KIF21B, EVI2B, GPNMB, ACSS3, CCDC88A, LYPD6B, FMNL1, GNAT1, ARK2C, GABRA4, BOC, SCMH1, NRBP1, SOX9, TENM2, FAM216B, GABRB1, IRS1, CAVIN2, PAWR, OAF, SPX, JAG1, GABRA6, PCDH15, MAP3K14, UCP1, MOXD1, DKK2, RAP2B

Column: 41467_2023_39191_MOESM10_ESM.xlsx-state23-human_low-Unnamed_5; 41467_2023_39191_MOESM10_ESM.xlsx-state23-human_low-Unnamed_6
Caption: using the Phylo-HMGP model43 (Fig. 4d and Supplementary Fig. 34b, c and Supplementary Data **7**)  Supplementary Data 7
Genes (59): KANK4, CCNYL1, ALCAM, MELTF, CIMIP2C, WIPF3, LARGE2, MED24, NR1D1, WNT10A, SCN9A, EPHA7, TNR, RUNX1T1, LMO3, C1QL1, EPHA5, KCNV2, PRPF8, RILP, FREY1, ZNF639, SORCS1, DPH6, TMEM178A, SPATA20, FEV, SLC7A14, ADAMTS5, EPN3, WASHC3, PEX16, THRA, SNRNP48, CLNK, PITPNA, SLC43A2, NEUROG1, RALYL, CRYBA2, PTPRF, KIF18B, TTC29, HYI, MSL1, MAPK8IP1, MYCBPAP, EDIL3, OTOF, CDIN1, SERPINF1, CASC3, MFN1, FBXO10, ZEB2, PLCB1, GFAP, SCARF1, MEIS1
